Source: Rummagene, which extracts columns of genes from supplementary tables. Genes are given as human symbols even where the study used another organism, and not in the table's order.

Genes (162): GID8, KCNB1, YIPF2, TIPE1, STRN4, ZNF66, ULK3, ZBTB7A, CACNG4, NDRG3, GLYR1, SRSF6, EFNA2, UPB1, CBX8, AKAP10, MED16, SPRYD3, CASKIN1, PTGR3, MIS18A, PDXP, GSPT1, YWHAH, WFDC2, EIF5, MPPED1, GLCE, CPNE7, MSL1, RMC1, MEIOC, TMEM97, GALR2, WDR7, MAGED1, OTUD5, TRIM37, CALR, TUBG1, RAB22A, PRPS2, EFNB2, SEPTIN5, CPLX3, CACNG2, AARS1, SPRED1, PHLPP2, GNRH2, CHRNA3, SLC16A8, DGCR2, SOX1, DHDH, DRICH1, UBFD1, PCNT, FLCN, NAA20, TDP1, OTOGL, SOCS7, GLTPD2, RTL6, FGF9, RAB15, MYPOP, TNFRSF13C, PIGS, AP4S1, POLR2A, ATP9A, ARPP19, PCDH19, WDR4, ZNF529, EPS8L1, GDI1, SCO1, TTC7B, USB1, PRSS36, GID4, LTK, CENPV, CCNDBP1, ZNF285, PARP6, TMEM191C, ZKSCAN2, RALBP1, KATNB1, PARP2, TSPAN7, MED9, SHFL, ALG12, CBX4, PNPLA3, SV2B, ACTR5, WASF3, INSM1, PANK2, AMN, TMEM145, TMX3, NECAB2, KCNN1, PGAP3, NDUFAF5, HDIP1, PJA1, SACS, LGMN, LRRC4B, NOMO3, STOML1, TSC22D3, STK26, PRMT5, U2AF1, EFTUD2, CCDC47, SAMD10, RRN3, KPTN, MAPK1, CYTH2, HS3ST4, FAM110A, TMEM186, RNMT, ZNF180, PNPLA5, ZNF222, CELF4, SMIM17, GDAP1L1, PSMD7, ZNF93, CARM1, NUP88, PCBP3, TAFA5, PDK2, ZNF410, KCNG1, CCDC144A, CALM1, PPFIA3, RNF112, ZFP64, AFG3L2, PNMA8B, SNAP29, TMPRSS6, NUDT10, CSNK2A2, DUSP14, THOC5
Column: elife-70779-fig8-data2.xlsx-Raw_enrichment_results-Unnamed_1336
Caption: of the adjusted p-value of each term. See also Figure 8—source data 1 and **Figure 8—source data 2**  Enrichment results of the genes in the consensus module (colored ‘turquoise’)

Genes (163): GALR3, ZNF682, SEPTIN3, HS6ST2, ALDOC, KCND1, NIPSNAP1, DOK6, UBOX5, NALF1, LBHD2, GNB1L, SHISA9, GINS3, VAPB, MOV10L1, SPATA2L, VAPA, CEP76, LIN7A, SACK1D, ST8SIA2, ADPRM, RNF157, MYZAP, TIMM29, PNPLA3, P2RX6, G6PD, MINK1, TBC1D16, CSTF2, YIPF2, NALF2, FAM161B, SHANK1, COL6A1, NAPB, CRNKL1, VPREB3, URB1, MMP15, CHGA, ZNF714, RPS6KA5, PLD6, PVR, IGFBP6, MEGF8, RAB3A, ZNF835, PCSK2, FAM156A, KISS1R, RAI1, ANGPTL6, ISLR2, BAIAP2L2, CHRNA4, RGS9, TRMT61A, TCEA2, CBX4, CPAP, SSTR3, NETO2, NMT1, PSMC1, FKRP, FAM219B, MED9, ZNF821, SCAF1, PKNOX1, CACNG1, ZNF829, ZNF223, L3MBTL1, NAGPA, LMTK3, RAPGEFL1, CALM3, CYP24A1, PTGIS, NEDD4L, SACS, RNF24, LHB, ZNF287, ZNF229, RAD23A, TRIM72, ANKRD29, IL34, GALR1, VMA12, NOVA2, TRAPPC2, ADAM11, SENP3, PPP1R12C, CASK, RASGRF1, RPAP1, SULT2B1, SLC7A8, MLST8, RRP1B, GCAT, F7, NUP50, PPM1F, RIT2, PWWP3A, EPOP, PTPRS, RSPO4, SGSM1, NNAT, SMG8, GPR12, ACOT8, TRPC5, GSG1L, BMERB1, SAMD14, MOAP1, ANKRD24, SRP54, GLG1, PMM2, PSMD3, ALG12, DRG2, TMPRSS6, TTPAL, KLHL33, CLTCL1, DCTN5, ZNF519, KIF23, ATP9A, SULT4A1, GPR179, TTC7B, RPAIN, NUDT11, ZSCAN29, AKAP10, SLC38A8, NAPA, GPHN, CCR10, IL17RA, UBE2L3, CELF6, USB1, HS3ST4, ULK3, RFPL2, SAMM50, TSLIG3B, KCNJ12
Column: elife-70779-fig8-data2.xlsx-Raw_enrichment_results-Unnamed_1337
Caption: of the adjusted p-value of each term. See also Figure 8—source data 1 and **Figure 8—source data 2**  Enrichment results of the genes in the consensus module (colored ‘turquoise’)

Genes (165): RAI1, PGRMC1, MBTPS1, ANKRD54, GALR3, KDM8, PDE4C, CDC6, FXR2, ZNF235, FLCN, YPEL1, KCNK15, TIMM8A, USP7, PSMD7, DENND6B, SNPH, NAPG, MSL1, IGLON5, PHLDB3, ADPRHL1, LIG4, SBK1, TTC39C, CHP2, TOP1, FAM219B, MAP2K4, EIF5, BAG5, OPRL1, TUBGCP4, CYP1A1, SEH1L, SYN3, RPP25, SGSH, SLC9A7, ICAM5, TFE3, PPP1R9B, ZNF541, RTTN, MYG1, GRP, GRK3, NDRG4, FAM222B, SLC2A11, SSTR3, EFTUD2, MOAP1, ARIH1, GLRA2, CALM1, CFAP61, KCNG2, INSM2, SULT2B1, PPP1R3E, DLG3, TOM1L2, LIN7B, ACBD4, ZFP64, GPR68, ELFN2, NR2E3, PSMD12, CACNG5, KCNJ4, MMP15, NONO, PGP, VAC14, RASGRP1, ADRA1D, PIP4K2B, CPAP, SIRAL2, SMARCA4, TBC1D16, EIF2S1, PIP4P1, ALDH1A2, IKBKG, SHISAL1, ZNF875, ESCO1, ZNF626, PNPLA5, U2AF1, SPATC1L, NOS2, GDPD1, PEX26, ATP8A2, USP12, ZNF180, PPP5C, GNB1L, SOCS7, TCF20, C17orf107, NF2, PITPNM3, ZSWIM3, LOC102724200, HPRT1, ALKBH5, TOX2, PPFIA2, ZNF493, GNAS, NACC1, SYNDIG1, TIMM29, ALG1, WNK3, SARM1, APC2, CCDC144A, SPHK2, USP22, ITFG1, ZNF843, AP2A1, MOV10L1, FAM174B, DOK5, TMED3, RPS6KA5, PDXK, SHD, STRN4, PEG3, TOMM40, GNAZ, KCNQ2, TINCR, SYNJ1, NPAS1, UBR7, GINS3, NPIPA7, FANCA, FASTKD5, MRTFB, SYT4, RTL10, POLR2E, VPS39, SYT5, VSTM2L, BFSP1, MAGED4B, B4GALT5, COQ6, ABCC1, ZNRF1, PRPSAP1, CNTNAP1, TMEM191C
Column: elife-70779-fig8-data2.xlsx-Raw_enrichment_results-Unnamed_1338
Caption: of the adjusted p-value of each term. See also Figure 8—source data 1 and **Figure 8—source data 2**  Enrichment results of the genes in the consensus module (colored ‘turquoise’)

Genes (164): ZMYM3, RNPS1, PANX2, SPATA2, PRKCB, SBF1, CERK, CBLN4, JOSD1, ZNF521, TNFRSF11A, CBARP, YPEL2, GID4, PVR, UNC119, C19orf73, UBR7, GLG1, CALB2, FAM156A, CLPTM1, SPIRE2, GLA, SBK1, CABIN1, PTPRT, CABP7, ARVCF, LIN52, SYNDIG1, LOC102724594, TP53BP1, ATP8A2, LASP1, ATF5, ZNF219, MED9, IRS2, NOMO3, SLC6A15, ZNF106, PACSIN2, KCNJ12, GPR68, CLTRN, CDK16, METTL22, CYGB, TMEM97, SULT1A1, TOM1, PDXP, FKRP, PTGES3L, SLC22A17, ELFN2, TTI1, RTL10, RAPGEFL1, RTL6, DBP, PRNP, EEF1A2, TOM1L2, PNPLA3, CTSA, MIEF2, RPP25, SGSH, SMARCA4, BCR, HAPSTR1, PABPC1L2B, TMEM191B, PARN, EDN3, GOT2, AURKA, ZSWIM9, CALM3, SEZ6L, DKC1, HSDL1, DCUN1D2, LRRC28, RMC1, LZTS3, CACNG4, ZGLP1, ZNF208, MAGED2, ZNF519, RNF6, ACBD4, TMEM229B, ZNF430, SETBP1, PCNT, UNC79, EIF3L, NPIPA9, RUSF1, RBBP9, SSBP4, SPC24, SAFB, TSHZ2, EFNB3, SEPTIN6, FSD1, SPHK2, KIAA0753, MINAR1, SLC26A11, GDAP1L1, PLD6, TTC7B, ZNF233, GNAL, UBE2L3, DNAJC28, RORA, CFAP20, ZNF575, HAS1, PLK5, SLC66A2, SCAMP5, FLOT2, ANKRD54, FSIP1, RIMS4, HAP1, TRMT61A, WDR45, GATD3, CALCOCO1, ZFP1, PPP6R1, HEXIM1, RALGAPA1, IER2, BBC3, SENP8, PHKB, XYLT2, ZNF304, STK35, APMAP, ARSG, ZNF569, PPP1R13B, ARHGAP44, CBLN2, CCDC88C, RRP1B, EPOP, MAPK1, RASL11A, CAMTA2, PABIR2, BBS4, CPLX3
Column: elife-70779-fig8-data2.xlsx-Raw_enrichment_results-Unnamed_1339
Caption: of the adjusted p-value of each term. See also Figure 8—source data 1 and **Figure 8—source data 2**  Enrichment results of the genes in the consensus module (colored ‘turquoise’)

Genes (158): TDRD9, ZNF749, ZNF714, PPM1F, MAP1A, ADAD2, RASD2, SSTR2, NETO1, CDH8, LRRC57, PDXP, EFNA2, NOMO1, SHISAL1, CCDC157, DGCR6, FKRP, ENTPD6, BRMS1L, YWHAB, HCN4, ENDOV, ABAT, MPPE1, GID4, STMN3, MC1R, KLHL10, AURKA, ZNF615, NOP56, SYNDIG1L, ZNF335, ATRN, CDH7, KCNJ4, SEC23B, ARG2, FBXO22, YPEL1, DBP, ASPHD2, NONO, USP11, ASB2, NTS, ZFP3, SCAMP5, FLT3, ZNF91, ZNF285, KCNJ14, GAS6, LONP2, UNC79, FITM2, HEXIM2, TTLL12, SEZ6, ADORA2A, LASP1NB, KLF16, CHD3, PDXK, CACNG3, XRCC1, EIF3C, MXRA7, ZNRF1, TVP23B, TRO, VMA12, IL17RA, SLC23A2, HEXIM1, MAGIX, UBXN6, ANKRD29, LSM14B, EPN3, VAT1L, MEIS3, ESCO1, CBX5, RTL8C, WIPF2, CDK8, TULP2, PSMD12, ULK3, ARNT2, RUNDC1, MPP1, DNAL4, BRSK1, ELAC2, CYP24A1, TOMM40, BAG5, TRIP11, PPFIA3, CCDC88C, NUP50, ABCA3, CSNK2A2, ARMCX1, TAFA5, ZNF570, RPS6KA5, GPR173, ZNF280B, RBFA, PARP6, LYSMD4, FLCN, GINS1, ATF7IP2, SLC26A11, ARK2C, PIP4K2B, AIRE, KCTD1, RNF6, CACNA1A, PABPC1L2A, GPR176, KRABD5, ADNP, ARHGEF7, GCAT, AP1G2, SLC32A1, ELL, SRSF6, MED31, NOS2, NRIP1, UPB1, FDX2, TMEM255A, RAB3D, ALKBH5, MAPK8IP2, RBBP7, PIGS, PHLPP2, RAE1, ZNF473, CLTC, GART, HSD11B1L, SLC16A8, GEMIN7, TANGO2, TPM1, RAI1, SUPT16H
Column: elife-70779-fig8-data2.xlsx-Raw_enrichment_results-Unnamed_1340
Caption: of the adjusted p-value of each term. See also Figure 8—source data 1 and **Figure 8—source data 2**  Enrichment results of the genes in the consensus module (colored ‘turquoise’)

Genes (163): ALG12, CDH2, PLCXD1, PTRH2, MAPK1, RDH11, OTUB2, GTSE1, RTL6, DCAF12L2, FUT1, CDS2, KCNH4, KITLG, PPP2R1A, CACNA1G, TMEM97, CDH22, ZNF267, DGCR2, ZSWIM4, ARMCX3, MED9, PTGR3, CELF6, KCNC3, TTPAL, ZNF229, CCNF, SLC47A1, ZNF793, BRCC3, ARHGAP35, REPS2, SHANK3, GRK3, DRG2, ZNF416, PMEPA1, NANP, GEMIN7, L3MBTL1, HPS4, SLC35D4, ZFP1, HEXIM2, CA12, ARSG, TSPYL2, DLG4, RSPH14, PDXDC1, SLC5A3, RTL5, CFAP410, PPIP5K1, IL11, FBXO22, SLC24A3, ASPG, ZNF208, SMIM10L2A, PPP1R13B, NPIPA9, LGMN, CSTF1, MIEF2, GDE1, LONP1, PLPPR2, VAT1, WASF3, ST8SIA5, BLOC1S3, ALOXE3, ZNF280B, SSTR1, RAB2B, LHB, CSNK1G2, TOM1L2, TTC39C, DEF8, TOMM34, PYGB, TEX29, CDK8, TRIP11, PLXDC1, SARM1, HAUS2, BOLA2, SLC17A7, N4BP1, ALDOC, AFG3L2, MPPED1, SS18L1, TMX3, NPTXR, CCDC188, NPTX1, RTN4R, ZNF41, LTBP2, DOK5, ZNF675, MEAK7, ENDOV, COG1, PDE4A, ZKSCAN2, TEKT5, GCAT, MTUS2, NAPA, SLC8A2, GALR3, CDYL2, MOCS3, GIT1, BAIAP2L2, ASB7, JPH4, REXO1, SGSM1, BEAN1, PPP1R16B, USP7, TRPM2, SIRAL2, MAGEH1, EIF2AK4, REX1BD, GINS3, ADNP2, RNF215, FMNL1, GPR68, ADISSP, LYPD5, LASP1, COX10, JOSD1, ZNF821, TMEM121B, CYTH2, NPTN, CHAMP1, SYP, PTPRA, PDE1B, CEMIP, USP25, TMEM266, FAM219B, FOXRED2, ZDHHC15, KRT17, DNAJC5, JMJD6, NUP88, SEMA6B
Column: elife-70779-fig8-data2.xlsx-Raw_enrichment_results-Unnamed_1341
Caption: of the adjusted p-value of each term. See also Figure 8—source data 1 and **Figure 8—source data 2**  Enrichment results of the genes in the consensus module (colored ‘turquoise’)

Genes (159): PPP1R37, TMEM62, C2CD4C, PALM3, RPAIN, HERC1, BTBD2, KLF16, TUBA8, TOX4, GPR12, GNAZ, RMC1, CBLN4, TMEM179, RAI2, SMARCA1, MOV10L1, KCNG1, STAC2, MYO15A, TIPE1, MLLT1, SULT1A4, RAB22A, RAB37, NUP50, HES7, ZNF610, LGMN, PEAK1, GARIN5A, NPAS1, FMNL1, ZIK1, SOX1, HAPSTR1, WASF3, CBLN1, HS3ST4, KIAA0513, CRHR1, SACK1D, NPTX1, NBR1, RTN4R, TM2D3, CA4, ANKRD54, CMTM4, SEC14L4, BUB1B, SLC7A1, FLOT2, NPIPB12, ZNF222, MN1, ZNF180, DHDH, CEP76, TM9SF4, DNAL4, CDKN2D, HAP1, ACTN1, RPP25, RAB39B, SERINC3, REXO5, CABYR, SPHK2, NUDT4, ZNF681, ASMTL, SYN1, CENPN, PPM1F, TP53RK, DDX24, SULT4A1, CABLES2, GINS1, RAE1, YBX2, CKMT1B, TTC5, CDC25B, CA10, DOK6, SUMO3, FGD1, KCNG2, TDRD9, UNC119, ARIH1, NDRG4, LASP1NB, SLC9A6, ASPHD2, RAI1, CERK, ZNF628, ARMCX2, TP53TG3D, SSTR2, CACNA1F, B4GALT6, SCAF1, CHAF1B, PPP1R1A, CD276, UBQLN2, CARMIL3, ALKBH5, NAA20, ATP6V0A1, CLTCL1, EXOC3L2, BMERB1, CORO6, KCNS1, PSMD7, LZTS3, CACNG2, VAT1L, PGK1, MFSD11, ACR, CITED1, ZSWIM9, TMEM266, GTSE1, TRPM2, AREL1, RRAD, VMA12, AKAP10, CBX6, TMEM184B, HDHD2, TVP23B, SEZ6L, SEC23A, ZNF512B, CHODL, LIN7B, CCDC88C, BAIAP2, HS3ST3B1, CHGA, ZNF74, TLNRD1, GDAP1L1, TRMT6, KPTN, TMEM59L, ELAVL3, TEDC2, TVP23A
Column: elife-70779-fig8-data2.xlsx-Raw_enrichment_results-Unnamed_1342
Caption: of the adjusted p-value of each term. See also Figure 8—source data 1 and **Figure 8—source data 2**  Enrichment results of the genes in the consensus module (colored ‘turquoise’)

Genes (161): CDYL2, VAMP2, STARD5, PITPNB, DISP2, TRAPPC6B, NEURL4, CD226, TTC19, C19orf73, ABCC1, SIPA1L3, FSCN2, CLEC16A, GSE1, COG1, ACYP1, ASMT, CARM1, GALNT16, CMIP, FADS6, GRIN2A, SIRAL2, DDRGK1, NANP, BCAS3, TOP1, VAPB, SIM2, CES3, PMEPA1, VSTM2B, NAPA, DBP, TOMM40, MIEF2, ASPG, TOM1L2, CPNE6, GDE1, NCAM2, SPRY3, PSPN, CA7, COX11, STRC, AP3D1, SCAMP5, ZNF331, USP22, ZNF653, KCNK15, SUMO3, BCR, BLOC1S3, GAREM1, MAP3K14, ZNF521, PITPNM3, DYM, LDOC1, ZNF530, EIF3L, SLC25A14, ATP9A, MN1, ZNF223, NAP1L2, DHRS13, KLHL26, COASY, KCNJ4, CERK, KCTD17, ARL4D, RPTOR, MRPL42, SHC2, SPIN2B, NEUROD2, F7, SULF2, BBC3, GOT2, GID8, SCML2, SCARF2, ARHGDIG, PLXDC1, PIGS, MARK4, USP12, NPIPB12, UBL3, PNPLA5, VPS35, SLC6A4, CSNK1G1, TMEM191B, SACK1G, SLC66A2, ZNF74, ESYT1, CCNDBP1, LHB, SEPTIN5, PRMT1, MGAT5B, GPR12, LINGO1, APOOL, SLC35E4, TMEM143, SARM1, BEX5, ZNF280B, CSNK1G2, PPP1R3F, MOAP1, SAMD10, MAGED2, PLCXD1, BBS4, CFAP61, HEATR3, TBC1D22A, SPPL2C, BMP2, PPP4R4, PANK2, FITM2, TBC1D24, ELK1, GLG1, PRKACA, REM2, DBNDD1, PEAK1, KIF3B, LDAF1, PARP2, ACLY, GSG1L, ADARB1, SEH1L, CCDC106, LGMN, CBX7, INSYN1, AURKA, CEP170B, PIGT, NPTXR, MAZ, SAFB, ANKRD29, CHGA, PANX2, APP, ASPDH
Column: elife-70779-fig8-data2.xlsx-Raw_enrichment_results-Unnamed_1343
Caption: of the adjusted p-value of each term. See also Figure 8—source data 1 and **Figure 8—source data 2**  Enrichment results of the genes in the consensus module (colored ‘turquoise’)

Genes (163): CACNB1, INSM1, TPX2, TTPAL, ZFP64, ZFY, RTTN, ERCC2, TNK1, TUNAR, GID4, KLHL33, GEMIN7, ATP6V0C, ASMTL, DPF1, SBK1, MAZ, PTPRT, TK1, FAAH2, FBXO22, TAF4B, DCAF11, WFDC2, ALDOC, CRHR1, CDH8, ATF5, CCNE1, SAMM50, APP, PLEKHD1, NLK, ZNRF1, RSPH14, CERK, RAB22A, FTSJ1, RNF24, MTFMT, NECAB3, ZNF385C, GNAS, HSD11B1L, SEZ6, MEX3B, CDKL5, USP27X, CKMT1A, OSBP2, PIGS, TTC39C, NF1, ARHGAP36, NTN4, TMEM179, LIPG, CENPV, TVP23B, TCEA2, BAIAP2, KATNAL1, DIAPH2, ASXL3, MBOAT7, ZNF541, LRRC37A, ESRRB, HCN4, ARSF, ADPRHL1, JOSD1, PRRT2, SYNGR4, ZNF134, RBFA, C19orf12, PPFIA3, SHANK1, KLHL22, VPREB3, FBXO33, KCTD2, MEIS3, METTL2A, SSTR3, DGCR6, CHIC1, CRYM, CDH13, MLX, RIMS4, MOAP1, SLC16A8, TAFA5, RNF112, EXOC3L2, PGAP6, ATF7IP2, HLCS, TMX4, ADGRL1, CENPN, GNB1L, CSTF1, JSRP1, RNF41, CBX6, PGAP3, TMSB15A, NOMO3, DUSP3, CRTC1, SLX9, EPN1, B9D1, RASL11A, CES4A, AHNAK2, TOX3, PFAS, ZSCAN29, RNMT, DLG4, SLC25A23, ADAMTS5, IDH3A, RBM23, DENND6B, DOC2B, FADS6, SNN, ADISSP, XBP1, KNSTRN, SLC2A11, UBR7, COL6A1, LIN7B, CHGA, GSKIP, ARHGDIA, RRAD, ZNF235, ECSIT, KCNB1, USP51, HLF, CHRNA4, THUMPD1, STOML1, YIPF2, AP3D1, C16orf95, FUT1, FGF22, HDIP1, SCARF2, PITPNB, USP12, SLITRK4, SYNGR1
Column: elife-70779-fig8-data2.xlsx-Raw_enrichment_results-Unnamed_1344
Caption: of the adjusted p-value of each term. See also Figure 8—source data 1 and **Figure 8—source data 2**  Enrichment results of the genes in the consensus module (colored ‘turquoise’)

Genes (162): SULT1A2, MYO15A, ZNF671, CDC25B, ALG12, JAG2, C14orf132, HOMER3, ZC4H2, DYRK1A, TXNDC11, SCAF1, ZNF582, SLC1A6, NDEL1, RASL10A, CLTCL1, ZNF233, GIT1, NPTXR, BCAS4, ZNF473, SRSF6, ESCO1, PDCD7, NOL4, USP9Y, TEKT5, PI4KA, LINGO3, STAC2, KREMEN1, IPO4, SACK1G, BLOC1S3, PORCN, CABYR, GNAZ, OPRL1, ADNP2, SPINT2, PALM, TULP2, ISLR2, NPTN, LONP1, RS1, MAP1LC3A, FTCD, POLR1G, LRRC37A2, CBLN2, INPP5J, PGS1, RETREG3, SLC2A11, ADORA2A, ADAMTS5, XBP1, C19orf73, TMEM185A, CBX7, RLIM, UBE2L5, LNX2, EFL1, ARMC7, TMEM97, TLK2, MPP3, MSL1, STK26, PARVB, MYO5B, SS18L1, GRIN2D, BEX1, YWHAB, ANKRD52, KCTD1, TUBGCP4, TMEM143, KCTD2, ALDOC, ZFP1, TSHZ2, NUDT10, JPH3, KPTN, BAHD1, TAFA5, CDIPT, ACOT8, DCUN1D2, POLR2A, PRRT2, LRFN5, CEP170B, CCDC177, SBF1, MGAT3, VAPB, TSHZ3, SPPL2C, RPH3AL, PDPK1, RAB11FIP3, EEF2K, MAFG, FAM209B, NECAB2, RASL11A, REXO5, ELFN2, XKR7, KCNH4, KCNQ2, DNAJA4, AMDHD1, IRF2BPL, BAIAP2L2, MARK4, PLCB1, MMD, TMEM266, SLC47A1, ADARB1, YBX2, TIMM29, CCNE1, SLC9A5, VRK1, PIP4P1, FLOT2, ZNF287, PANX2, PRMT5, UNC79, STS, CMIP, JSRP1, HEMK2, SERINC3, MOAP1, UBR7, CES5A, LENG9, PCDH19, BEAN1, TUBB4A, KLK7, ARHGDIA, ZNF441, LRRC37B, ASMT, LRRC36, ADRA1D, NAPB, UBQLN2, RTL10, WDR76, NETO2
Column: elife-70779-fig8-data2.xlsx-Raw_enrichment_results-Unnamed_1345
Caption: of the adjusted p-value of each term. See also Figure 8—source data 1 and **Figure 8—source data 2**  Enrichment results of the genes in the consensus module (colored ‘turquoise’)

Genes (166): CANT1, KLK10, FANCM, TMPRSS9, DHPS, ERCC2, GGT7, LIAT1, AKAP10, CPEB1, CYTH2, ANKRD27, SMARCA4, SEPTIN5, LSM12, CA7, NUDT14, SERPIND1, DENND6B, PPFIA3, VAT1L, PLPPR3, CCDC32, ARSL, UNC79, CYB561, CATSPERG, MAFG, SLC8A3, NOG, LINGO3, DHDH, PRDM15, ELK3, UBR7, MIEF1, CDIPT, SLC6A4, ALG12, SYNDIG1, AP2A1, FAM222B, EBP, MIEF2, TM9SF4, B9D1, C2CD4C, FBXL20, CCT8, CDH2, MYADML2, TRIM69, PEAK1, SNAP29, KCNC3, ZNF285, FLT3, PKIG, CS, AHNAK2, ZC3H7A, ZNF219, CYP1A1, ZC3H12B, HSD11B2, NAPA, GMPR2, MBD1, PAK5, DRG1, PCBP3, PDXP, GNAO1, JPT1, OTUB2, CYP24A1, PMEPA1, SUGP2, ZSWIM3, RHOT1, GSKIP, CSTF2, GAS6, SYNGR4, KCTD1, AKAP8, ZNF667, CIPC, DHRS13, CBX6, LOC102724594, CD276, SPIN3, CABIN1, TMEM184B, LDAF1, ATRX, MOV10L1, AP1B1, MYH10, BCR, TNFSF9, AP5S1, NUDT11, PCNT, HACD3, RMC1, MLLT1, JOSD1, PIGQ, ADNP, SGSM1, TOMM34, PPEF1, TVP23A, CDH24, GNAS, MAPK8IP2, LNX2, RAPGEFL1, TSHZ3, RASL10A, L3MBTL1, PRNP, NETO1, EIF3C, HSDL1, NEURL4, MAPRE2, MARK4, CRABP1, FOSB, CCDC144A, BCL11B, ARMC7, TUBG1, GPC3, RWDD2B, NECAB2, ZNF587B, LRRC36, GID8, TP53BP1, EEF1A2, KREMEN1, RAB40A, TMSB4Y, SEZ6L2, ARL17A, ZG16B, HSFX1, NPIPA9, POLR3E, ZNF69, ITFG1, KLHDC4, SHROOM2, VMA12, TANGO2, SHISAL1, SYNGR1, ATP6V0A1, HSPH1, MAPT, SENP3, NLRP2
Column: elife-70779-fig8-data2.xlsx-Raw_enrichment_results-Unnamed_1346
Caption: of the adjusted p-value of each term. See also Figure 8—source data 1 and **Figure 8—source data 2**  Enrichment results of the genes in the consensus module (colored ‘turquoise’)

Genes (164): AP1B1, PHKB, DGKE, APMAP, TMPRSS9, TOX2, ACE, YWHAB, CYP46A1, ZNF229, RAB40C, SKA1, RNF112, ADAM21, SLC38A8, MAP1A, NSF, NUDT21, RSL1D1, VRK1, LMTK3, HSD11B2, DOK5, VPREB3, RHBDL3, SNAP29, LRRC37A, STS, SEZ6L2, ARVCF, IGLON5, ERCC2, CHAMP1, POLR1G, RBFOX3, SLC7A8, B4GALT6, R3HDM4, FLOT2, ZNF407, TGM1, GRK3, NLGN4Y, SHC2, TCEAL1, CLEC16A, MAP2K1, NF1, WFDC2, SLC17A7, ZNF541, DNMT3B, MAGED4B, CDK17, SPC24, MOCOS, ANKRD27, NOTUM, ANKEF1, LINGO1, WIPF2, COL6A1, TDRD12, RTN2, KCTD13, RPUSD2, TRMT2B, NEUROD2, KCNJ4, AP3B2, HPRT1, HDAC5, CDR2, RDH13, WIZ, BTBD6, ATP6V0D1, TVP23B, SLC7A1, SBF1, PNMA6A, MDGA2, SLC25A17, TFF3, GRIN2D, VPS53, DDX24, EIF4ENIF1, PANX2, SEZ6, SLC23A2, GGN, ARMC6, MOV10L1, STMN3, AP1S2, JPT1, CTSA, MLX, SARM1, PSPN, CHRNA5, NEFH, GAREM1, JAG2, DNAL4, ZFP28, INSYN1, LHB, MOCS3, SUPT16H, RAB22A, MCOLN1, FLT3, IL17RA, FLYWCH1, TIAM1, OTUB2, CDYL2, CTU2, MGAT3, RCVRN, FBXW9, GCAT, RASL10A, FXR2, ATF5, TNK1, ADORA2A, EDN3, P2RX6, ZXDB, USP22, ZNF74, CBX7, TBC1D25, PGK1, RBM11, GARIN5A, ZSCAN1, TUBG2, AR, CPLX3, SORD, CRYM, RRAD, GSS, RTL6, PANK2, PLD6, ANKRD29, B3GLCT, SHANK3, MIP, UNC79, EEF1A2, SH3KBP1, MEAK7, BOLA2, GNG7, GRIK1, GRB2, ZDHHC22, ZNF563
Column: elife-70779-fig8-data2.xlsx-Raw_enrichment_results-Unnamed_1347
Caption: of the adjusted p-value of each term. See also Figure 8—source data 1 and **Figure 8—source data 2**  Enrichment results of the genes in the consensus module (colored ‘turquoise’)

Genes (163): C17orf75, MAST1, RABGGTA, ARHGEF9, UBL3, TDRD12, PPP1R3E, PGAP3, FHOD3, TMEM35A, DUOX2, SLC47A1, POLR2E, FTCD, PRMT1, ATP6V0D1, ZSCAN18, KCNG1, DOC2A, TMEM63C, GIT1, FOSB, OPA3, ASMTL, SACK1G, PNMA6F, PPIP5K1, TMEM143, GGA3, RHBDL1, NUDT14, SYNGR1, KCNS1, UPB1, PPP4R4, RAC3, P2RX6, THOC5, FLCN, ZNF180, FRY, GALR3, DENND6B, RNF24, ASB2, USP10, ZNF649, GPR173, NPIPB12, SLC12A5, GALR2, MAP7D2, CBX8, IDH3A, KCNH6, DDX24, NRIP1, ST13, BCL11B, GDAP1L1, CENPN, SLC25A41, FAAP24, RMI2, NEFH, SLC9A5, SEZ6L, PANX2, KCNJ14, RYR1, HROB, HCCS, SCARF2, CABIN1, ISLR2, CCR10, SLC37A1, LRRC37B, MTUS2, ZNF470, PDZD9, ULK3, MAPK8IP2, EPS8L1, APAF1, OGFOD1, MBTPS1, DNAJC5, CBLN4, KREMEN2, AKAP1, NPTXR, GAS7, CDC6, STMN3, CDT1, REM2, JOSD1, GDE1, GEMIN4, DHRS13, PJA1, KCNJ12, WNT3, EPS15L1, DHPS, CDS2, KCTD13, TIAM1, CTCF, ACOT8, HUNK, MAP1LC3A, POLR1G, ASXL3, MMP24OS, EML1, LIN7B, CAMSAP3, CHRNA3, SPRYD4, MADCAM1, RBBP7, ZWILCH, LSM14B, SLC7A4, SNAP25, PRR14L, HOMER2, TANGO2, TTC39C, MED6, CRIP2, NLGN2, CHD3, ENTPD6, GNAS, ZNF473, THOP1, AP1B1, LRRC37A2, GAREM1, WDR13, USP31, PTGR3, RAB3D, RTL8B, GCHFR, SLC25A42, SPHK2, TTC5, GSPT1, ASPDH, GNG7, PEX26, RADX, DCC, MIEF1, NUP50, RETREG3, DNAAF2, HDX, LONP2
Column: elife-70779-fig8-data2.xlsx-Raw_enrichment_results-Unnamed_1348
Caption: of the adjusted p-value of each term. See also Figure 8—source data 1 and **Figure 8—source data 2**  Enrichment results of the genes in the consensus module (colored ‘turquoise’)

Genes (160): DBP, PLPPR2, ZNF711, NIPSNAP1, CDH22, NOS2, DENND6B, RHOT1, ISM1, CYP46A1, SEZ6, NGB, GSE1, TEDC1, TSPYL2, AMER1, PPP4R4, MAPK8IP2, AAGAB, NSF, HUNK, MGAT3, EDN3, USP25, FOSB, NOL4, PIGT, KL, SLC7A4, UNC119, RTN4R, KRT23, CORO6, NOP9, NUP93, RNF157, CYTH2, PEX26, SLC7A1, FBXL16, SETBP1, MAPK3, GARIN5A, GLS2, RTN2, GGT7, PYGB, SMIM17, SLC35G6, DMWD, OTUB2, EEF2K, KATNAL1, BTBD1, RTL8C, ADSL, SCO1, TMEM191B, FAAP24, ZSWIM3, SLC35E1, ASPHD2, SNN, CPNE7, CABYR, LRRC36, TTC9, DNAJC5, FAM219B, ZNF544, CBX6, CNKSR2, ZNF615, CBARP, MSL3, DEPDC5, GLOD4, SLC23A2, MIS18A, MMP24, TUNAR, L3MBTL2, KCNAB3, CKMT1B, GRB2, GPATCH1, HSDL1, RBM23, TMUB2, SLC22A17, MED9, PSMD11, CDH13, CLEC4G, SS18L1, TOMM40, ZNF554, GALR1, SGSM1, ATP9A, MBD2, KLHDC2, ANKS1B, EVL, SLC25A23, PSMD3, NALF2, HCN2, PCSK1N, CYP1A1, BTBD6, GTSE1, N4BP1, RHOV, ZNF512B, EARS2, TUBG1, RASGRF1, KLHL22, RAE1, B9D1, RPRML, CAPN12, PTGES3L, PKNOX1, SYNGR4, TM6SF2, CHGB, RNF128, CPT1C, GH1, TMEM191C, FASN, SHISA9, DUS1L, PARP2, CARMIL2, ADORA2A, THOP1, NHS, PPP1R12C, DNAJA4, ANKRD54, SGSH, THUMPD1, MAZ, C19orf73, LRRC4B, PKMYT1, ZFP92, FARSA, AKAP10, TTPAL, TNPO2, SHROOM2, DOC2A, TSPOAP1, SHANK3, DNAL4, SHF
Column: elife-70779-fig8-data2.xlsx-Raw_enrichment_results-Unnamed_1349
Caption: of the adjusted p-value of each term. See also Figure 8—source data 1 and **Figure 8—source data 2**  Enrichment results of the genes in the consensus module (colored ‘turquoise’)

Genes (159): NIPA2, RTBDN, ARMCX5, SMIM10L2B, SYT5, CBX7, NECAB2, SLC30A4, PTGES3, CTSA, UBL3, HSD11B2, ELAVL3, ERVK3-1, MIEF1, GRK3, REXO5, MBTPS2, UBE2L3, ASPDH, IQSEC2, NYNRIN, ZNF556, MYPOP, SENP3, PDZD4, PLCXD1, SLC16A8, NPEPPS, ZNF554, ZNF521, RIMS4, ZC4H2, PRMT5, TMEM191C, STRC, EML1, CPLX3, ARK2N, YWHAH, CRIP2, PMEPA1, TP53RK, KCNG2, DDX24, PIGS, LMTK3, PRPSAP1, ANKRD34C, CLPTM1, HPS4, PRPS2, GRIN2D, HNRNPL, BLTP3B, MRTFB, ADAD2, URB1, C15orf61, WNT3, C17orf75, POLRMT, ATF5, CA11, VCPKMT, C14orf132, RTN2, CERK, YJEFN3, PRRT2, SHANK3, TUNAR, MAP3K9, GINS1, POLR3E, WDR88, UQCC1, MAPRE2, PARD6A, CLDN6, FBXO31, GSS, PRR36, UBE2L5, SLC6A4, UBFD1, MED26, OPRL1, SAMD10, TLCD3B, GPATCH1, ADPRM, NBEA, RAI1, TM6SF1, TUBG2, UPB1, SBF1, ZFP64, CRABP1, SLC25A17, MSL1, U2AF1, TMED8, CDS2, VPS18, SPATA2L, MTMR4, KLHL33, FOXK2, ZC3H7B, PI4KA, SHANK1, CHODL, NPTXR, HEATR3, RNF112, BMP2, SCARF2, RAD23A, WARS1, MRM3, AP1G2, CACNA1H, SCN4A, EFNA2, GIT1, RPP25, RAB27B, PPP2R1A, CRB3, TMED3, ATXN7L3, ZNF48, DGCR6, USP22, CABLES2, TBC1D8B, FASN, MACROD2, ZMYM3, CDK5R1, HCCS, KRT17, RAI2, ZNF835, NF2, SLC26A11, ALOX12B, ARL2BP, RUNDC1, TMEM97, SLC35A2, TXNDC11, LSM14B, DIAPH2, WFDC2, SLC17A7, GALR2
Column: elife-70779-fig8-data2.xlsx-Raw_enrichment_results-Unnamed_1350
Caption: of the adjusted p-value of each term. See also Figure 8—source data 1 and **Figure 8—source data 2**  Enrichment results of the genes in the consensus module (colored ‘turquoise’)

Genes (160): PPP5C, TRMT6, ARK2C, DOK5, ZNF610, KCNC3, SLC38A8, ULK3, GSKIP, PPP4R4, HAP1, CDIPT, CDR2, MMP24, CHAC1, FLRT3, ATP6V0D1, NOVA2, INO80C, MINAR1, PLCB4, SS18L1, DCTN5, GID8, CILP2, RUNDC3A, RAPGEFL1, TIMM8A, MAP2K5, CDH24, TCP10L, TULP2, ASPHD2, SCML2, CHRNA5, PLCXD1, TOX3, FRMPD3, TIMM22, MSL3, FGF22, RNF157, ASMTL, SLC66A2, TEDC1, ZNF584, GFOD2, IER2, ZNF335, MAPK8IP2, YPEL1, TCEA2, TGFBR3L, SNAP29, GEMIN7, SLC47A1, CLTCL1, ZC3H7A, SCAF1, BRSK1, CBX7, HSPH1, SULT2B1, NONO, KPNB1, TEF, WDR25, FANCA, MAST1, TPSB2, KLK10, UBE2O, ASIC2, NANP, MAP2K4, NF1, APC2, BAIAP2L2, CDKL1, WDR7, PSMD11, RAB22A, FAM222B, STXBP6, GRK3, YWHAB, DGCR2, NCAM2, LRP3, CARMIL3, OPA3, CX3CL1, MAPK1, WNK3, LRRC4B, SLC6A4, JPH3, FXR2, RAB40B, CSNK1D, KCNJ12, AR, PIP4P1, ALOXE3, DNASE1L1, ACOT8, MN1, RBM12, SAMD15, ACTR6, PRIM1, KLHL22, MAPK3, ZSCAN2, VMA12, SCAMP5, ZNF57, SLC12A1, VAT1, LOC102724200, TUBB4A, ZNF653, CCR10, RPRML, C14orf132, KCTD1, CABP7, KATNAL1, TOM1L2, ENDOV, BICDL2, PEG3, MEAK7, CKMT1A, KCNB1, IFNAR1, MAB21L1, LRRC37A3, CYTH2, DEGS2, PIM2, CRYM, SIPA1L1, PDXK, FBXO27, WDR88, SMIM10L2A, ST13, SYNGR1, PPM1E, TUBGCP5, PTCHD1, TMEM38A, PARN, ZNF689, RAB9B, AP1S2, TAFA5, RFPL2, CACNA1I
Column: elife-70779-fig8-data2.xlsx-Raw_enrichment_results-Unnamed_1351
Caption: of the adjusted p-value of each term. See also Figure 8—source data 1 and **Figure 8—source data 2**  Enrichment results of the genes in the consensus module (colored ‘turquoise’)

Genes (160): TBCD, SARM1, CHP2, CNTNAP1, RGS9, HAS1, ADSL, PRPS1, ZNF749, NBR1, SEZ6L, KLHDC4, ZNF132, SLC9A6, DUT, CYGB, FBXO22, SIN3B, EEF1A2, DHDH, CCDC157, HS3ST2, TUNAR, ZCCHC18, OPRL1, SDR9C7, IL11, ASMTL, NF1, ZNF592, VRK1, GNAS, L3MBTL2, CACNA1A, PHF20, SPIRE2, ZNF219, QPCTL, UBE2I, CFAP119, STS, TMEM184B, DBP, WIPF2, SMG8, LARGE1, PNMA8A, FAM219B, PJA1, HES7, SKOR1, ZNF689, AHSA1, FAM209B, DNAJC28, RSL1D1, KPNB1, MAPK1, ST8SIA3, FAM171A2, GID8, EIF2S3, SNAPC2, ZNF528, SYNGR1, CDH2, NIPA2, TBKBP1, CHP1, TRIM69, ARMCX1, RBFA, RGS6, PRPSAP1, ZNF77, SEPTIN5, GID4, APP, ARNT2, THAP11, FRMPD4, PALM, ZSWIM3, PABPC1L2B, KLK10, GSKIP, NPTX1, TMEM132E, CHRNA3, BEGAIN, UBE2L5, GATD3, SYAP1, FOXK2, LRRC37B, SEZ6L2, EFNB3, FLOT2, NLK, PAK5, ATP6AP1, OTUD5, SLC39A6, ALG12, TNFSF9, ARHGAP44, LMTK3, NOVA1, ATL1, ANO4, ZNF213, CPNE6, SYNJ1, ECSIT, LRP3, HPS4, TMEM191C, BFSP1, RPGRIP1L, SYT3, MAGED2, CARMIL2, USP22, PRMT1, SLC12A5, SLC7A8, PBX4, MBTPS1, CDK5R1, DESI1, NDN, ABR, NOMO1, FARSA, LRFN1, XKR7, GPI, LRRN4, USP10, MGAT3, WARS1, ST8SIA5, PDZD9, PTGIS, DCLK1, NRIP1, PPM1F, CLTCL1, PPP5C, KLHL10, CIAPIN1, PITPNB, SPAG4, P2RX6, PPP1R37, REXO1, SHANK3, B3GLCT, TOMM34, RS1
Column: elife-70779-fig8-data2.xlsx-Raw_enrichment_results-Unnamed_1352
Caption: of the adjusted p-value of each term. See also Figure 8—source data 1 and **Figure 8—source data 2**  Enrichment results of the genes in the consensus module (colored ‘turquoise’)

Genes (161): SULT2B1, RAB22A, KCTD13, AIRE, FRY, CPT1C, CACNG5, XBP1, MC1R, CTXN1, PDXDC1, PTGES3L, IFNAR1, CLUL1, RAB40B, LIN7B, PDCD2L, ASMTL, PRKCB, BAIAP3, SHROOM2, COCH, RANGAP1, ZNF441, ZNF534, C14orf132, RNF215, EEF2K, CALR, NEDD4L, OSBP2, MEI1, ZNF649, VAMP2, USP25, TOM1, KIAA0513, HSPH1, LIPG, BCL11B, PNMA8B, WDR25, RTL10, ABHD8, EDN3, GPI, B4GALT6, RWDD2B, TM9SF4, BMP2, RHOT1, OR1F1, UBE2S, CHD3, RAI2, SUPT16H, DMWD, RPP25, HSDL1, RTF1, GNPTAB, DRG2, CDH22, ZNF280B, UBE2O, COPS2, MEIOC, DLGAP4, SLC35E4, EDC4, TAC3, FHOD3, ALPK3, ELAC2, CALM3, MIEF1, YPEL2, G6PD, SLC5A3, LIG3, ARMCX2, TBKBP1, TMEM266, MISP, PPP1R3E, RPTOR, ASIC2, DCAF4, ANKEF1, VRK1, B4GALT5, PDHA1, CFAP119, RASGRF1, ZSWIM4, PDK3, LOC102724200, DHRS13, SLC7A4, PRPS2, PITPNB, CTSA, KCND1, SEPTIN5, PWWP3B, CTU2, GSPT1, MAGEH1, DCAF11, MOV10L1, NALF2, CHRNA4, KCNJ4, UBE2L3, KCNJ12, ZNF549, ZNF324B, PABPC1L2A, AFF2, ASPHD2, STMN3, SHANK1, UNC119, KLF16, KRT17, TMEM97, JMJD6, NKPD1, SLC25A17, DLK1, SORD, RBM12, SOHLH2, SP6, TULP2, CES5A, ARL4D, POLR2C, SLC43A2, CAMSAP3, CEMIP, NIN, TUBGCP5, C2CD4C, ALKBH1, PIGT, TSC22D3, ZNF93, LRRC37B, TIMM50, TLE6, MGAT3, STX1B, IGLON5, POLR3F, MOCOS, USP31, SNRPN, ACLY, ASMT, PARD6A
Column: elife-70779-fig8-data2.xlsx-Raw_enrichment_results-Unnamed_1353
Caption: of the adjusted p-value of each term. See also Figure 8—source data 1 and **Figure 8—source data 2**  Enrichment results of the genes in the consensus module (colored ‘turquoise’)

Genes (160): CELF4, BEX5, SHC2, RIOX1, GNAZ, MFSD11, BCL11B, SREBF2, HAP1, PARPBP, BAIAP2, DEF8, GFOD2, ARSL, RAD51D, ABHD12B, WFDC2, DUOX2, SHROOM2, TAB3, GNAO1, RRN3, SH3KBP1, PDCD2L, ZNF69, TMEM185A, SULF2, LSM14B, ZNF668, PNPO, EDN3, RHOT1, ELAVL1, NECAB3, ST13, RADX, ZNF530, GLCE, PIGS, CFAP410, CYGB, SLC22A17, ARVCF, DDX28, SEZ6, ZNF385C, HPS4, MYO5B, PEAK1, DNAJC5, TMED3, PFAS, SRC, CHIC1, XBP1, HCCS, EARS2, ADSL, IKBKG, OSBP2, TMEM132E, NLK, KLK10, ALKBH5, ZNF263, KL, GRP, SEC23B, TRAPPC2, PHF20, USP51, ASXL3, BLOC1S3, B3GLCT, CACNG3, BEGAIN, ADAM11, VMA12, PPP2R1A, PDHA1, COX10, TMEM191C, ITPKA, CALM3, SPHK2, ZNF324, PPM1F, FXYD7, ZNF628, ZNF626, RHBDL3, NPTXR, DACT3, ADAD2, SNURF, GSKIP, LOC102724594, KREMEN1, DOK4, EIF4ENIF1, DOC2A, DUSP3, KCNQ2, PALM3, CLEC4G, TLNRD1, MIEF1, PANX2, PLPPR3, GALK2, NAB2, IPO4, ZMYM3, GTPBP3, FBXL19, SCAMP5, CCNA1, RAD23A, UNC119, UNKL, SHISA9, CHODL, DHX40, TMX4, NTRK3, SPATA2, CACNG4, ACSL4, RILP, C19orf73, GRIPAP1, POLR3E, TLE5, KCNAB3, TBCD, ZNF335, HSP90AA1, DHDH, SELENOV, MYPOP, CHAF1B, CDT1, ADCYAP1, ZNF615, RUNDC1, BTBD3, MAGEL2, CSNK1G2, RAB2B, SEL1L, ZNF28, RASD2, TIAM1, CYP46A1, STRN3, SEC14L4, ZC3H7B, GSE1, GART, AP2A1
Column: elife-70779-fig8-data2.xlsx-Raw_enrichment_results-Unnamed_1354
Caption: of the adjusted p-value of each term. See also Figure 8—source data 1 and **Figure 8—source data 2**  Enrichment results of the genes in the consensus module (colored ‘turquoise’)

Paper: PMC9005191 (part 112 of 167)
